Source: Rummagene, which extracts columns of genes from supplementary tables. Genes are given as human symbols even where the study used another organism, and not in the table's order.

Genes (15): SCN10A, KCNA1, SCN8A, HCN1, CACNA1C, KCNQ1, KCNJ2, SCN2A, KCNQ2, SCN5A, KCNH2, HCN4, SCN1A, CACNA2D1, RYR2
Column: ACN3-8-1557.nxml--Gene
Caption: 86 autopsies of SUDEP cases analyzed the three main genes associated with LQTS (SCN5A, KCNH**2**)  Main genes associated with SUDEP according to different studiesHeart genesKCNQ1SCN5AKCNH2RYR2HCN4KCNQ2NOS1APSENP2LDB3DSC2KCNE1Brain genesSCN1ASCN8AKCNA1HCN2SCN2APRRT2DEPDC5CSTBTSC1, TSC2SCN1BKCNT1Chromosomal disordersDup15q115q14.3 Del

Paper: PMC8283165
